Source: Rummagene, which extracts columns of genes from supplementary tables. Genes are given as human symbols even where the study used another organism, and not in the table's order.

Genes (7): CYP17A1, CYP19A1, ATG5, CYP1B1, MAP1LC3B, CYP1A1, ATG12
Column: animals-12-03174.pdf-0-Primer

Paper: PMC9686841
